Paper: PMC11766471
Source: Rummagene, which extracts columns of genes from supplementary tables. Genes are given as human symbols even where the study used another organism, and not in the table's order.

Column: marinedrugs-23-00047.nxml-Table_1-Gene
Genes (12): BCL2, IL1B, IL4, IL6, NLRP3, NOD2, STAT3, TBX21, TLR3, TLR4, TRAF1, TRAF6
